Gene lists read by software from the paper's tables and supplementary files (Rummagene). Names were converted to human gene symbols, whatever the organism studied; row order is not kept.

Genes (5): TSHZ1 FBN2 CAT FLVCR2 PCYT1A
Column: 13059_2017_1313_MOESM7_ESM.xlsx-CHH-sites_Early_Emb_Hsieh-CONTEXT; 13059_2017_1313_MOESM7_ESM.xlsx-CHH-sites_4D_Seedling-CONTEXT; 13059_2017_1313_MOESM7_ESM.xlsx-CHH-sites_10D_Seedling-CONTEXT
Caption: involving the H3K9me2-binding DNA MTase CMT2 and the other the siRNA-dependent MTases DRM1/2 [26, 2**7**]  CHH sites showing 100% methylation. Genome position, read coverage, and sequence of fully methylated CHH sites detected in early embryos (raw data taken from reference [11]), mature embryos, four-day-old, and ten-day-old seedlings as well as TEs associated with fully methylated CHH sites in early and mature embryos. (XLSX 1135 kb)

Paper: PMC5611644
